Paper: PMC11435448
Source: Rummagene, which extracts columns of genes from supplementary tables. Genes are given as human symbols even where the study used another organism, and not in the table's order.

Column: vaccines-12-00977.nxml-Table_2-Cytokine
Genes (6): IL10, IL13, IL2, IL4, IL5, IL6
